Paper: PMC9448736 (part 2 of 3)
Gene lists read by software from the paper's tables and supplementary files (Rummagene). Names were converted to human gene symbols, whatever the organism studied; row order is not kept.

Column: 41467_2022_32976_MOESM8_ESM.xlsx-MSigDB-Gene_name
Caption: profiled the transcriptomes of HDFs undergoing hepatic conversion with PIM1 or GFP overexpression (Fig. **5**)  Supplementary Data 5
Genes (880): ABCC3, SERPINA4, BCHE, HNF4G, CYP4F2, SERPINE1, SMLR1, MOGAT2, ZBTB25, LRG1, FTCD, C2orf68, ACSM2A, MBL2, ALAS1, HEMK1, G6PC1, A1CF, MT1G, SEC14L4, APMAP, F10, TTC6, CLU, MARVELD3, LRRC31, TNRC6A, GPX2, CALD1, ECHDC2, SLC16A11, HAP1, MAVS, AMBP, AASS, C8B, SLC39A5, PPARGC1A, AGT, SVOP, TAF8, ABAT, PIK3C2G, ORM2, CCDC142, SLC22A3, ID2, FABP1, TF, PHACTR4, KIF1C, SEMA3E, HAO2, GSTA1, ANGPTL4, SULT2A1, PCDHB1, GPAM, APOC4, GNL3L, MUSTN1, MTHFS, C1orf115, AKR1C3, CFHR1, EPB41L4B, SPP2, ACSL4, MAB21L4, BIVM, TTC38, SULT1E1, ZFAND5, ACE2, TMEM82, H6PD, TMEM192, SLC43A2, PAH, DNAJC22, ACADM, FAM9A, RNF41, F11, FTL, SALL1, BCO2, ANGPTL3, FADS6, CCDC30, HAMP, LEAP2, SAA2, RHBG, MTHFD1, SDS, ZNF641, SIN3B, ZMAT3, PNPLA3, TNFSF14, CCDC198, MAT1A, CRP, HGFAC, ENPP7, FFAR4, CYB561A3, PNISR, GLTPD2, RIDA, SAA1, PBLD, CAMK2N1, BKGD, TUBD1, DCDC2, RNASE4, PHKA2, HEATR5A, SLC60A2, MAST4, IGFBP2, CXCL1, MAP3K14, ABCG8, AGXT, AHSG, MT1F, SELENOO, MAS1, C3, ARMC9, SORL1, AP1M1, SULT1C2, DIS3, CYP4A11, SLC5A11, NAA16, ITSN1, HAAO, CYP2A13, HAO1, RSPH3, CCT8, CDHR3, FAM151A, PLA2G12B, STAT3, SCML1, SUGP2, MROH9, UGT2B4, TLCD4, ADCY1, COLEC12, MT1M, NR1I3, TIPE1, GYS2, MAOA, SLC38A3, SHMT1, MDM2, VSIG1, ACSM2B, PLPPR1, ST3GAL6, HSPA4L, ETFB, CBR1, C5, ETV4, OLAH, ADH1A, AK4, SLC22A9, AZGP1, ERBB3, CLDN14, RGN, AIPL1, NFX1, RIOK3, SCD, PTMS, RETREG1, DDC, SLC17A3, APOC3, DSG3, HP, FGFR4, TMBIM6, TJP2, ADGRA3, IYD, CHDH, VEGFA, MPST, KRT6C, DGAT2, PDZK1, GPC5, RALGAPA2, RAD54L2, SERPINA5, TM4SF4, GLYAT, RNF115, SHROOM1, FOXO1, ASGR1, UROC1, CPEB4, ONECUT2, TRIM72, SEC23A, GATM, ABCC6, MOGAT1, PERP, UGT2B7, CMC2, NNMT, APOA5, SLC25A47, SLC47A1, SERPINA7, AMN, VMA12, A1BG, CDHR5, NOS1AP, CYP1A2, IGFBP1, PHYHIPL, FAXC, ABCA5, CES1, GGH, PRDX6, PTAFR, UBE2G2, RBBP5, HSD17B6, GPR82, KLB, NEDD9, QTMAN, VSTM4, SORD, CFHR4, ABLIM3, ZNF426, PRG4, INSIG1, MYH14, SLC17A2, WDR72, C8A, NLRP12, F2, ARHGEF26, C4BPB, PPP1R3B, CLNK, HDHD3, SLC27A2, ASPG, GGCX, SLC22A24, MSMO1, TEAD1, AFM, C5AR2, AGMO, SLC35E3, ALDH7A1, LONP2, TTR, DHCR7, TRMT9B, HNF4A, HMGCS2, CYP4F3, NDUFV3, ZNF554, LDHA, TENM1, PROZ, ICA1L, APOB, HKDC1, SLC34A1, CYP2C8, NR1I2, PDK4, ERRFI1, LPA, DHTKD1, ATF3, UQCRQ, SLC22A1, NIPSNAP1, CYP3A43, BNIP3, SC5D, CPS1, ANPEP, CP, FGB, SOAT2, PCSK9, RBL1, SUGCT, VSNL1, CFH, TRPC5, BHMT, APOA2, IDH2, POLR2J3, FMN1, PSAT1, RHOB, HPGD, SERPINA10, LMOD3, IL1RAP, FBXO31, CAPN12, SMIM14, LRRC58, PCK1, NR0B2, THRB, KRT222, ACAT1, FOXO3, TSHZ2, KCNA7, SLC28A2, CPN1, SLCO1A2, RANBP10, PLG, ITIH3, C1S, HMGCS1, SLC22A25, DESI1, VTN, ADPRHL1, REEP6, MGST1, SLC17A1, COL18A1, GPT2, PCBD1, IGF2, ABCA6, ANG, ALDH1A1, UGT2A3, NUGGC, NADK2, PROC, CRYZ, SLCO1B3, GRHPR, RPS6KA5, CYP2B6, SDC1, A2M, CYP8B1, ZNF154, EPHX1, CEP89, CTXND1, MTTP, COL27A1, EFHD1, AOX1, LRRC57, ELL2, BCL6, IGSF1, MLXIPL, KCNMB1, PLA1A, EPHX2, SLC19A3, KLF15, GNE, ALDH1L1, ABCA1, PCLAF, SLC16A12, RUNDC1, ACADVL, SLC13A5, CAMSAP3, SERPINA1, CYP2D6, ACADSB, CYP2J2, HPR, NNT, PLIN4, HPN, TOX3, LAD1, WDR31, BDH1, APOH, IKBIP, DPYS, SERPINF1, SLC39A14, PLA2G2A, GCKR, ECHS1, PLEKHA2, PAN2, CYP3A7, TCEA3, MST1, PHF6, PON1, HGD, ASS1, HSD17B2, AHI1, FAM20A, APOM, ZHX3, GSTA2, SERPIND1, LRCH3, GFOD2, LIPC, FMO5, CMBL, RBP4, ZYG11B, MOGAT3, DGKH, CTNND2, KLKB1, VNN1, SDC2, C1orf210, MT1E, MLXIP, AADAC, PCK2, ALDOB, CHRD, TMEM106A, SIK2, ARG1, SLC17A9, XKR4, NPC1L1, ALDOC, UGT2B10, SHH, SLC25A13, ALDH4A1, TENT5A, FOXA1, TMT1A, DNAJA1, ANXA13, EHHADH, TLCD2, LDHD, FST, PTP4A1, C17orf75, PON3, ABHD15, FOXN4, GTPBP10, TMEM139, FAM161A, NSUN6, PALM3, CYP19A1, LRRC27, PLGLB2, ELOVL2, SERPINF2, SERPINA3, NBPF12, APOC2, GLUD1, AR, RNF216, HSD17B13, PRODH2, RDH16, QSOX1, BAAT, FYB2, SLC22A7, PABPC1L, ATP5PF, COL2A1, AGMAT, CYP2C19, RAB27A, FN1, F5, IFITM3, SLC2A2, COBLL1, LECT2, VHL, ART5, CHAD, GTF2H2, YIPF4, DSTYK, ALB, ACSL1, SLC6A11, ZNF605, CYP2C9, PPP1R12B, SAA4, PEBP1, EPO, SGIP1, TMPRSS6, ASAH2B, RAB26, HOGA1, COMMD2, ADGRG6, AFP, GADD45G, APOA1, EFNA1, PCYT1A, SLC23A2, GLYCTK, APOF, ACSM5, SLC26A1, APOE, HNF1A, UTP23, MREG, GLT1D1, SMOC1, STEAP2, RNF128, C4BPA, LBP, HLF, MFAP5, CPN2, HJV, F9, GOT1, LRP6, IL6R, LIPG, TMEM54, GTF2H2C, DSG2, RARRES2, FAH, TMEM87A, UGP2, METTL2B, SH3PXD2A, GABPB2, ASPDH, GCGR, KREMEN1, CAMK1D, SLC15A1, SLC25A37, F12, KLF6, P2RX3, ORM1, TST, ACAD11, SOD1, C1R, METTL21A, PPARA, AIG1, FMO3, APCS, PECR, LRRC9, TDO2, SGK2, YIF1B, CYP27A1, PNPT1, ALDH8A1, HRG, MACC1, XPR1, QDPR, MT1X, FGG, ZC3H13, FGFR3, PPP6R2, SLC6A1, PDE6A, SOWAHA, SLC27A5, DST, UPB1, ZNF639, HPX, PPP2R2B, HABP2, BCDIN3D, CFHR3, PEG10, PRDX3, SERPINA6, ACER3, SLC29A4, PPP1R1C, BHMT2, QPRT, CCBE1, CYB5A, PPP1R1A, ARHGEF10L, BBOX1, FGL1, FETUB, TJP3, AKR1C2, MPC1, ZNF264, ACOX2, CES2, CNGA1, CFB, SLC31A1, SERAC1, SNAP29, ADI1, MAOB, APOC1, GREB1, MT1H, WNT2B, MTO1, PLIN2, FBP1, RCL1, POR, FBXL18, ANKS4B, DCXR, FXYD2, MYO1B, TM7SF2, AK3, PLCXD2, SNORC, IDS, HSD11B1, ACMSD, FBXO17, ENPP1, KCNU1, ARL10, MMUT, CPB2, PKHD1, FOXA2, LEPR, PLGLB1, ZNF419, SLC17A4, SGSM1, PTPN3, ADH6, PRAP1, ZNF397, PHYH, PTK6, MIGA1, TSLIG3B, UBR4, MYORG, GPC3, SLC14A2, GPX3, SYNE4, DBI, CNKSR3, XDH, SERPINA11, CLMN, PDE4DIP, PLEKHG6, FBXO48, RBP5, RHOBTB3, AKR1C1, UGT2B15, C6, FEM1A, CYP3A5, MLIP, NGEF, GAMT, DECR1, FHL2, PROX1, SLC10A1, STEAP4, CYP2E1, DQX1, CFI, GAS2, MTMR9, CRYL1, IL17RB, GADD45A, ONECUT1, NTRK3, ZNF283, CA5A, ZNF101, MT2A, SEMA4G, PIPOX, SLC7A2, SLC22A10, AMDHD1, TAFA4, IGFBP4, TTPA, HPD, CHORDC1, MPV17L, PIK3C3, MKNK2, ACACB, KIF12, GJB2, DCPS, APOA4, ACAA2, LYRM7, ADH1B, AQP9, SRD5A1, HAL, RPS27L, GHR, ZNF454, AKR1C4, MEGF9, GOLGA8B, GPT, ZKSCAN1, GBA3, ABCC2, GLS2, L1TD1, SLC6A12, ARSL, GGPS1, MEP1A, TMEM176A, ABHD14A-ACY1, IGSF23, F13B, ITIH1, PGRMC1, CAPN3, C2orf72, ULK1, ATF5, GSDMB, ARSK, IRS2, SLC38A4, TMEM176B, PPP2R1B, ABCG5, ASGR2, SRSF11, AKR1D1, EMC10, ALDH2, XPNPEP2, GLYATL1, MSI1, FBXO21, SERPINC1, GRB14, KNG1, OAT, SLCO1B1, ACOT12, DDI2, ADM2, CACNA1D, ITIH2, TUT7, C15orf40, HELB, PTGR1, GJB1, SLC2A9, SERPING1, SLC25A18, VIL1, DUSP9, NBPF11, ALDH6A1, C2, FGA, CREB3L3, SELENBP1, MUC3A, SHANK2, DDX10, INTS6, FKBP5, TTC36, C9, KIF6, CCNL2, GLDC, UBN2, ITPR2, KPNA6, GMEB1, SLC25A16, GC, TRIM55, NCBP3, IDH1, CYP3A4, AGXT2, SLC38A11, PEDS1, PCDH11Y, CFL2, FOXP2, CSAD, PHF8, ZNF556, FBXO22, PDP2, SDC4, CAT, ASL, GNMT, ADH4, DIO1, PLIN5, PALMD, GRTP1, PDCD1, CDO1, SPTLC3, SCP2, TAT, F7

Column: 41467_2022_32976_MOESM9_ESM.xlsx-Curated_genes-Gene_name
Caption: contained the regulatory relationships among FHH, 24 FHH-regulated TFs, two screened central PKs, and **6**  Supplementary Data 6
Genes (226): TJP1, SKP1, SMC1A, GLS2, FANCD2, ABCB11, CREBBP, GPX4, BUB1, YWHAE, WEE2, FTL, NR1H2, RBL2, ALOX15, SMAD2, MDM2, PLK1, CCNH, ATP5MC3, SAT2, CDC25B, CDKN2D, CYP2C8, PRKDC, GADD45A, TFDP1, YWHAG, MAP1LC3A, ANAPC4, CCNB1, CDKN2B, HNF1B, ORC3, EMC2, TTK, CCNB2, KRT8, GADD45B, BUB1B, E2F4, CDC6, CDKN1A, SMAD4, NCOA4, DPP4, MYC, FZR1, PRNP, FTH1, MAD2L2, CCND3, PCBP2, GSK3B, CHEK2, ANAPC1, CDC20, E2F3, YWHAH, LPCAT3, ORC1, FABP1, CDKN1C, SFN, ACAA2, CDC7, ACSL6, CCNA1, GSTP1, CDC14A, ATG5, GJA5, CDC23, CBS, ESPL1, VDAC3, CDC25A, ATM, MCM4, WEE1, CYP2E1, SAT1, HMOX1, CDK2, CDC14B, ANAPC5, TGFB3, RPL8, ALB, CUL1, MCM6, CDC27, GSS, TTR, CYP1A2, SLC11A2, CCND1, CDH1, TP53, CDKN1B, CDC26, CYP7A1, DBF4, PTTG1, CDKN2A, ACSL1, PKMYT1, ZBTB17, CRYAB, PTGS2, TGFB1, STAG1, PCNA, ORC6, ANAPC2, ANAPC7, MCM7, CYP2A6, ADH1A, HSPB1, SMC1B, CLDN2, APOA2, MCM5, E2F5, YWHAZ, ANAPC10, RBL1, MAP1LC3C, CPS1, CYP2D6, CYP2B6, MCM3, PROX1, NFE2L2, HDAC2, PCBP1, BUB3, NR1H3, TF, ACSL5, ACSL4, MAP1LC3B, PTTG2, FDFT1, SLC40A1, ACSL3, CDC16, ORC4, CCND2, CDC25C, KRT18, SLC39A8, E2F1, CHEK1, MCM2, TGFB2, MAD2L1, ATR, CS, ABCC2, TFRC, ORC2, CARS1, SMC3, CYBB, CYP2C19, CDC45, SMAD3, YWHAQ, YWHAB, MGST1, FOXA2, SLC3A2, ANAPC13, ATG7, ORC5, CCNE1, NR1I2, RAD21, SERPINA1, HMGCR, E2F2, GCLM, STAG2, VDAC2, AKR1C2, CDK6, ATP5F1B, CCNE2, EP300, CDK4, GCLC, RBX1, CYP2C9, SKP2, TAT, SLC7A11, AKR1C1, RB1, ASS1, CCNB3, GADD45G, CYP3A4, STEAP3, ARG1, NOX4, FTMT, CDK7, CISD1, NOX1, CCNA2, CP, CDKN2C, MAD1L1, CHAC1, SLC39A14, TFDP2, HDAC1, MT1G, AKR1C3, ABL1, ANAPC11, MET, GJB1, CDK1

Column: 41467_2022_32976_MOESM9_ESM.xlsx-Critical_TFs-Ensembl_gene_ID; 41467_2022_32976_MOESM9_ESM.xlsx-Critical_TFs-Gene_name
Caption: contained the regulatory relationships among FHH, 24 FHH-regulated TFs, two screened central PKs, and **6**  Supplementary Data 6
Genes (24): MAFF, NKX3-1, CREB3L3, ELF3, DRGX, ATF3, BATF2, SOX13, HLF, STAT4, SOX17, MAF, MLXIPL, TCF7L2, SMAD3, MAFK, SEBOX, TP63, GRHL1, SREBF2, CREB5, NFE2L1, IRF6, BCL6

Column: 41467_2022_32976_MOESM9_ESM.xlsx-TF-target_relations-TF; 41467_2022_32976_MOESM9_ESM.xlsx-TF-target_relations-Unnamed_2
Caption: contained the regulatory relationships among FHH, 24 FHH-regulated TFs, two screened central PKs, and **6**  Supplementary Data 6
Genes (27): CREB5, TFDP1, STAT4, ATF3, BCL6, HNF4A, MAFK, MAFF, SOX13, NFE2L1, SMAD3, PTTG1, MYC, GRHL1, HLF, MAF, TP63, FOXA3, NKX3-1, SOX17, NR1H3, TCF7L2, NFE2L2, MLXIPL, ELF3, HNF1A, SREBF2

Column: 41467_2022_32976_MOESM9_ESM.xlsx-TF-target_relations-Target; 41467_2022_32976_MOESM9_ESM.xlsx-TF-target_relations-Unnamed_5
Caption: contained the regulatory relationships among FHH, 24 FHH-regulated TFs, two screened central PKs, and **6**  Supplementary Data 6
Genes (89): ARG1, HMGCR, FOXA3, TGFB2, MAFF, CHAC1, BATF2, AKR1C3, HNF1A, SAT1, CREB5, PRNP, MLXIPL, HLF, ABCC2, MAFK, SOX13, CYP2B6, TP63, ACSL4, SLC7A11, TCF7L2, ELF3, FABP1, IRF6, CRYAB, CCND2, CP, ACSL1, CYP3A4, ATF3, NFE2L2, GRHL1, FDFT1, CDC14A, HSPB1, CBS, AKR1C2, GCLC, ASS1, CISD1, PTTG1, GPX4, FTH1, SMAD3, PIM2, APOA2, MT1G, SERPINA1, HNF4A, CYP2A6, BCL6, MGST1, GCLM, AKR1C1, STAT4, NFE2L1, GJB1, ANAPC2, SLC40A1, FTL, CREB3L3, LPCAT3, SEBOX, TF, CDKN1A, TFDP1, DRGX, TTR, PTTG2, HMOX1, MAF, GJA5, NR1H3, ALB, SLC3A2, CDKN2A, ACSL5, MYC, GSS, ALOX15, PTGS2, SOX17, NKX3-1, SREBF2, MCM2, RB1, PIM1, TAT

Column: 41467_2022_32976_MOESM9_ESM.xlsx-ssKSRs-Phosphoprotein; 41467_2022_32976_MOESM9_ESM.xlsx-ssKSRs-Unnamed_5
Caption: contained the regulatory relationships among FHH, 24 FHH-regulated TFs, two screened central PKs, and **6**  Supplementary Data 6
Genes (30): CCND2, TF, MAFF, ATF3, GCLM, MLXIPL, TAT, SERPINA1, IRF6, SLC7A11, CDKN1A, SLC3A2, HMOX1, NKX3-1, STAT4, FTH1, PRNP, RB1, BCL6, GCLC, MYC, LPCAT3, PTGS2, HSPB1, PTTG2, TP63, PTTG1, MAF, FTL, SMAD3

Column: 41467_2022_32976_MOESM6_ESM.xlsx-Phosphoproteome-Gene_names
Caption: From the transcriptomic data, we identified 1**3**  Supplementary Data 3
Genes (2433): MEX3D, TAF15, NES, RIPK3, RPS6, DDX41, PEAK1, FUNDC2, PACS1, RABGEF1, DDX1, RBM15, PTDSS2, DTD1, PDCD5, ATP2B1, RETREG3, NUMB, TENM3, GNAZ, FKBP8, U2SURP, CEP170B, DBNL, PARP4, BRAP, PHF2, SGO2, DDX3X, PSMF1, NEXN, RBL1, THSD1, PALLD, ARK2N, DACT3, VCPIP1, FBXL2, CSRP1, MAVS, ALAD, IRF2BPL, TMBIM1, CDC16, KL, BACC1, METTL16, ARPC1B, RAB11FIP5, CHAMP1, POLR1F, CAMKK2, CASKIN2, DLC1, LRRFIP2, RAD50, GSK3B, ATRX, SRSF7, GZF1, EEIG1, SMG7, TLE1, SYNM, PIBF1, EXOSC9, PRPSAP2, NHS, R3HDM2, PPP1CB, AKT1S1, HARS2, IVNS1ABP, NRDC, TEAD1, BBX, ABCC1, CRIP2, RCN1, ARPP19, LAMTOR1, PGM2L1, MYO10, EML3, RECK, TRIM28, NGEF, EDC4, SYNPO, CAVIN4, CLCN7, SUGP2, SNX14, EEF1G, PRKG1, ACIN1, ACACA, NBEAL1, KIF7, TXNL1, RHBDF2, FTSJ3, ATXN2L, ARHGEF11, RIC8A, SSH1, IRAG1, RPL3, AP3D1, RANBP1, RABEP1, MICALL1, GSDMD, SH3BP4, DHX8, ARHGEF10, PRKG2, SRPRA, TERF2, SNX1, ZC3H13, RNPS1, PPHLN1, ARHGEF7, BRD7, SUDS3, PACS2, NUP107, ZDHHC5, REEP3, XAF1, ZC3H11A, CHD9, EIF2S2, NAB1, CHPF2, TSC2, DOCK9, CHERP, TMEM87A, NCBP1, ABL2, CCT6A, MME, WTIP, PSMA3, OSBP, IL6ST, EVL, CAMSAP1, PLCB3, RSRC1, TBC1D15, NF1, ZBTB21, PARP12, ADNP, PLEKHA2, OBSL1, YJU2B, LUZP1, ZNF444, HSPA5, ABI2, GTF2F2, HSF1, PTOV1, REST, DLG5, NAV2, RALGAPA1, PAG1, YBX1, CEACAM16, CKAP4, RAB23, ARHGAP23, SMG8, MPDZ, MTMR1, PLEKHG5, TRIP11, BAD, HNRNPK, PSME3, CBARP, CETN2, RAPH1, COG3, SSRP1, EPN1, FHIP1B, CIT, TXLNA, EEF1D, ARHGEF18, TOP2A, NUP153, DNTTIP2, CWF19L2, RPRD2, DNM2, RTKN, RSF1, PCM1, DYNC1LI2, DIP2B, PDHA1, GPHN, SCRN2, ZBTB1, DHCR7, CAMK2D, GTF2I, MED24, TAGLN2, AGFG1, GOLPH3, NEDD1, CROCC, MAPKBP1, RPS6KA3, PNPLA2, EVA1A, HNF4A, NFATC4, MTMR10, OCIAD1, SEC16A, STK10, PLCD1, TMEM184B, WIZ, KIRREL1, U2AF2, PHRF1, PDS5B, SCAMP2, SLC26A2, B4GALT1, RANBP3, HNRNPA1, CDK7, TPR, TRAPPC14, DVL3, APPL1, GPR39, PARG, QSOX2, CHD1, SNX2, SDE2, RCN3, GGT7, TLE5, CUL4A, NAGK, NCOR2, PDLIM5, DHX30, STX10, BAZ1A, SLC9A1, PRP4K, HNRNPD, PPP1R18, GPR155, ATP8B1, NHERF1, ZEB2, PDGFRB, ARAP1, TRA2B, C1R, NRBP2, KIAA0930, TBC1D22B, RPS29, DDX54, NADK, SUPT16H, CHORDC1, CDK17, SMN1, GALNT7, PARN, FAAP100, DDX17, KCTD3, THOC2, GSS, RRAD, SLC16A3, TOP2B, HGSNAT, FBL, POMGNT1, CCDC25, INPP4B, PLIN3, BRPF1, PIK3R4, CAV1, NDUFB9, GRN, FAM53C, YTHDC2, SRFBP1, SERBP1, RAI14, NOP2, VIM, NCOA3, EPHA2, UNC45A, VAPA, ITPR3, SH3D19, UBE2V1, CLK4, CPS1, HP1BP3, TMEM87B, PHF11, IL16, FLNB, BYSL, AAGAB, ANKLE2, EEIG2, SF3A1, TRIO, TJAP1, ATG9A, HSPH1, ZNF827, PPP1R9B, CNOT12, AGAP3, DSG2, LRPAP1, DDI2, TRAPPC10, FARP1, TICAM2, PDIA6, TGS1, MYD88, SAAL1, CWC22, BAG6, FOSL1, FSTL1, ITSN1, MAP3K11, SEC62, FARSA, HSPA8, PNISR, STX12, SH3RF3, CLASP2, BIRC6, FAM114A1, NCBP3, RAVER1, ZNF532, MED12, PRPF40A, TTC33, PCNX1, TUBGCP3, SHC1, DGCR8, HSP90AA1, GOLGB1, TGFB1I1, APBA1, TCF20, MTMR12, RABGAP1, PGK1, PRDX2, SIPA1, FGD1, KLHL22, COIL, RAMAC, HAS2, SAMD9, ARHGEF5, RBMXL1, SMAD5, INA, RRBP1, ANKRD28, SSR1, POLD3, HACE1, MOSPD2, CPSF1, ZCCHC8, ZMYND8, HABP4, SLC9A7, NOB1, KLC4, MARK3, AGAP1, EFR3A, MAPKAP1, SPTAN1, ABI1, ARHGAP35, CCDC137, MAP4, DSN1, ZFP36L1, TAOK1, COG7, DBN1, SELENON, NMNAT1, ARFGEF1, SAP30BP, MON2, NEMF, CANX, SBNO1, UBA1, S100A16, PANK4, PFKP, ARID1A, TNS3, TRIM11, CTPS1, TMEM63B, TMEM41B, COPB2, RER1, INTS3, ELP6, CCDC85A, UBAP1, UNC13C, WASHC2C, GAPVD1, CCDC6, PAWR, HNRNPA3, ATG13, TMEM245, NFRKB, MCM3AP, PRICKLE2, SVIL, ARHGAP17, LRWD1, RIN1, CD274, PIEZO1, ERCC6, RALGPS2, PPP1R12A, LARP4, DLGAP4, SETMAR, FRYL, RP2, SUGP1, OPHN1, OTUD7B, NUP160, NOC2L, NAV1, BAHD1, RIF1, SETD2, SOWAHC, USP15, DCAF10, DNAH6, ANKRD50, CFL1, RLIM, PRR14, PTPRB, GIT1, ZDHHC20, UBA6, TERF2IP, PHC3, CEP350, CCDC82, SMCR8, CCDC86, METTL1, APBB1IP, NHSL1, RB1, DNAJC2, ZNF185, WBP11, UTP18, ULK1, WWTR1, COASY, NELFA, LPIN2, TMEM100, ARHGAP10, AMPD2, SOS1, C1GALT1, M6PR, TRRAP, PDS5A, CLN6, CAD, DDA1, RNF123, RPP38, ASAP1, STK17A, RAB7A, WDR62, CAPZB, SLC15A4, CDC42EP1, PPAN, DNAJC5, RABL6, SNX17, ZC3HC1, VAMP7, CTNND1, TOMM20, VPS13C, ATR, NME1, MX1, HERC1, MAP2K4, MTA1, EPG5, EXOC4, YWHAQ, ZNF318, NFX1, RBL2, SLC5A3, VEPH1, ROCK2, CCAR1, TSC1, PRKAB2, R3HDM1, PPP1R16A, ZNF106, TPD52L2, RIPOR1, SRSF11, UBL7, EPS15, ALS2, G3BP2, ASMTL, TMEM123, ERCC6L, MINK1, ATP2B4, ARHGAP22, LIG3, ATG2B, ARID5B, TAB2, RBM12, EPS8L2, XPR1, TBC1D9B, EIF3B, ZNF558, ARHGEF6, BAZ1B, PITPNM1, CEP89, WDR44, GOLGA4, PNN, LTBP1, PLCG1, SGIP1, MED1, BLTP3B, FILIP1L, ERRFI1, RAB3IL1, MDH1, SAMD4B, STOM, POLR2A, TTC7A, RAB3GAP1, DDX21, AKT2, SCD, RPL13, PCNT, PAICS, CLK3, DCLK1, USP36, RRM2, C1orf52, WAPL, GFPT1, SNX9, FMN2, RREB1, THOC5, PARD3, WNK1, FLNA, MDC1, UNC5B, HOMER3, SRSF6, MYT1L, ANXA1, SLC35F6, IRS1, LARP6, HBP1, BCR, LARP1B, GPAM, SETD1B, PATJ, MB21D2, ANKRD34A, AHNAK2, AAAS, RNF213, SKP1, ZZEF1, RFTN1, GORASP2, PPP1R13L, RBM15B, RHBDF1, TEX2, PNPO, RIN2, XPO5, HNRNPDL, PJA1, MAP9, TRIM3, PRKACB, PPP1R12C, ARHGAP21, FMNL2, NSFL1C, L3MBTL2, OTUD5, LARP7, DCP1A, SUCO, MRE11, XIRP1, KIF1C, ATL1, NCKIPSD, APBA3, NPY5R, PBRM1, SLC35B2, NAA10, RICTOR, TBC1D25, TTYH3, TMEM115, NIPBL, RAPGEF2, KIF5B, RPL15, NSUN2, CCM2, BLTP2, ZNF239, LRRN1, TRPM7, RRAS2, MIGA2, SIL1, ATF7IP, PEX1, TASOR2, PRKCD, PLEKHF2, ZNF446, BRD9, DDX42, USP32, DENND4A, ICE1, CCN4, DNM1, WDR74, DYNC2I1, EHD2, BRD3, MTCL2, ADGRA2, STAT3, KIF11, IFNGR1, SURF6, ANXA2, SERINC1, SACS, DMD, UBXN7, GAS2L1, KCNK2, WDR26, INPP5F, CARMIL1, MORF4L2, STK4, GLI2, DGAT1, PSMD1, PRPF40B, TSHZ3, PREX1, AVEN, STRIP1, MELK, PRKDC, STARD3NL, C1orf35, JAM3, TBC1D4, RWDD2B, AUTS2, RBM33, PNKP, CNST, SENP3, MARK2, FOXK1, MYOF, TRPT1, NDE1, PRKAR2A, SNTB2, KDM2A, PXDC1, FOXP4, PDLIM7, IQGAP1, SLC43A2, TFIP11, HNRNPA0, SLC7A6OS, TASOR, EIF5B, PSMA1, PAXX, NFATC2IP, ZFP90, PSEN1, PCNP, DLG4, EPB41L5, NUFIP2, UFL1, TCP11L1, NDRG3, NUCB2, LYAR, MAPKAPK2, PKN2, FRS2, TELO2, KIF13A, PPP4R1, TSLIG2, PPP3CB, APBB2, DNM1L, DSTN, PHIP, SDCCAG8, KIF1B, PPP1R10, TPX2, KDM5C, GLG1, SYAP1, EIF5, DGKI, CNTROB, NTSR1, LARP1, KPNA4, LIMD1, ACTR10, EFHD2, CRTC1, TPI1, NFATC3, SLC16A2, MTFR1L, MFF, TNS1, ACLY, NFATC1, EIF4G1, SEC61B, PTPN21, TTC28, PLA2G4A, BPTF, KRI1, OFD1, MEDAG, MFSD6, DPYSL2, TRIP12, RIGI, CMC2, ADD1, ATP7A, CLK2, HEMGN, FNIP1, RASSF8, KCNQ5, TBC1D23, NOP58, MICALL2, RIOK3, CDC40, PPFIBP2, CGNL1, AKAP10, SRP72, SH2D4A, PLEKHO2, GCN1, TBC1D2B, TRAPPC6B, IFT38, ERC1, PRKCA, AMFR, RPS6KC1, HSPB7, RNF34, CDCA7L, CEP128, KIF3A, CDK14, UBE2O, DENND5B, RAB11FIP2, ACBD4, ATP1A1, BRAF, MXRA8, DAPK2, RASA3, NELFE, RERE, UBE4B, TRAPPC12, CLNS1A, DEK, TCEA3, ZC3H12C, USP10, FHOD1, PDLIM4, PPP1R3G, RPL4, MARK4, AKAP12, SLC33A1, ZNRF2, MEF2D, PGRMC2, NUCLEOLIN, TP53BP2, MTF1, RAB34, MTFR1, SRC, SMG5, NCK1, DDX50, MAST4, RPS28, NEURL4, WDR4, PRKAA1, ARHGEF40, TAX1BP1, WDR11, HSPD1, MACROH2A1, PRCC, TNIK, SRSF10, AFF4, MLH1, USP20, PHETA1, RGS3, BCKDHA, ANAPC1, ITGB5, BAIAP2L1, RBM28, AHSG, ADAMTS15, SRSF2, RIPK2, PALM2AKAP2, MINDY1, LMOD1, LRCH3, BET1L, CDCA2, TACC2, CALU, RBM10, GIPC2, ATP13A3, RALY, SET, MAN2A1, DHX29, CARS1, KANSL2, PDGFRA, SNW1, RASSF1, SRRM1, ZCCHC17, NOLC1, DPF2, DTX3L, OSBPL11, TRAF1, EEF1B2, GIPC1, OSBPL10, RLF, TCEA1, TRIP4, SEC23IP, NFIL3, SLC9B2, SIPA1L3, PXN, AMOTL2, MCMBP, SF3B1, DENND5A, HDAC2, CPEB2, UTP3, RALBP1, SYNJ1, SPRED1, C1orf198, SHROOM3, AJUBA, CDH6, ERCC5, PAK1, RPTOR, PUM1, ZNF175, RGL1, MTSS2, TBC1D14, PDLIM1, CDC25C, PSMC1, P3H3, MACO1, VCL, RNF11, PROSER2, LRCH1, GRAMD2B, NFIC, OTUB1, BCAS3, ITPR1, MTM1, SATB2, RFLNB, CD2BP2, LPXN, SPIRE1, GPSM1, MDFIC, TRPS1, UNC93B1, NEK1, HNRNPF, PDCL, PHF3, RAB18, RPAP1, AKAP11, ZBTB3, H1-5, ANKHD1, MAPK14, HACD3, NAP1L4, EP400, FRMD4A, SERPINC1, DOCK10, MKNK2, USP16, PSMC4, WWC2, VSIR, ABCC4, RFFL, FAF1, SPINDOC, LPIN3, BICD2, POLR1A, MTMR3, RBBP6, INCENP, MECP2, PPP2R5C, UBR5, THADA, TTLL12, ANKS1A, SYMPK, SCLT1, FN1, ZNF22, DHX16, ZYX, HCFC1, KDM5A, TFE3, TANC2, OGA, PPP3CC, SCFD1, RALB, CSNK1E, RPL28, NELFB, TMCC1, EEF2, PAPOLG, RBM26, GLCE, PABIR2, SGPP1, ANP32B, MIOS, SRF, BTK, INPPL1, CEBPZ, HMGA2, ABL1, PDAP1, BDKRB2, METTL3, TRIM22, MOCS2, COPE, NUMA1, MAPK6, CAVIN3, EPB41, PSMB10, PPIP5K2, NPDC1, MARCKSL1, SNX29, SLC12A2, LTV1, EIF4EBP1, LRP1, SMG1, GRAMD1B, PRKACA, HDAC4, MED14, SLC16A1, PNPLA6, RPL19, RING1, ATG16L1, MED13L, ZNF521, SP110, MTDH, LATS2, SH3RF1, DYNC1H1, NUCKS1, SMTN, WARS1, DCP1B, ARFIP1, YWHAE, TFAP4, C2CD5, CKAP5, ANO6, SMAP2, AP2M1, WIPI2, CDC42BPB, PTGES3, MIDEAS, PHLDB2, TNRC6A, MACF1, RUNX2, NOL8, SNTB1, AHNAK, STOML2, MAGED2, IRF2BP2, LAS1L, GLUL, NHEJ1, MAST2, CDC42BPA, OSBPL9, RANBP6, JUN, SH3BP5L, ARLN, PCF11, SCAF8, TMSB4X, DNMBP, DCTN2, PITPNM2, GRAMD1A, SLC25A46, HSPBP1, MEAK7, SLC17A5, SMARCA5, EPRS1, RPL30, C18orf21, H4C1, CLTA, SSB, GRK2, GREM1, RAPGEF1, LMNA, RBMX2, SLAIN2, SON, SLC35A5, ZNF800, CCNT2, ATP2A2, RELCH, RRAS, COL19A1, SCAMP4, MACIR, CTR9, RNF20, ARHGEF17, HSPB1, ERF, FNBP1L, EBAG9, CDH11, PLEKHA4, DFFA, TAX1BP3, ELF1, DNAJC9, PRKRA, HARS1, KLHL9, SMARCA4, CAP2, PRKD2, RIC1, UTRN, ARFGAP1, ZRANB2, CIC, IKZF4, AK5, MVD, RBM6, ZNF622, TMEM131, UBAC1, MMP14, AFDN, DDX46, KHNYN, TMPO, SRSF9, TRAK1, NHSL3, SPECC1, NEK4, SPAG9, LEO1, DEF8, LIMA1, ATAD1, PDZRN3, ZFC3H1, SPTBN1, PHLDA2, PPIL4, NCAPG, MAP2K2, NSRP1, PPP6R3, SLC4A2, RPL23, PPP1R7, CHMP3, MYO9A, MORC2, PGM3, RMDN3, UBN2, ALG3, ANTXR1, CCNH, EMD, STC2, MICAL3, LSM12, DAP, LEMD2, XRCC6, KCTD12, SAFB2, POLQ, ESYT2, ANAPC2, SLC35G2, ATN1, USP8, TRA2A, CMPK1, REPS1, MYLK, UTP14A, EEPD1, NUP214, HNRNPUL2, ABCA1, BORCS6, ATXN1, CD300LB, SYNJ2, ATP13A1, MORC3, OTUD4, DNPH1, SART1, PALS1, LRRC41, ARFGAP3, PTK2, SLC35H1, SRRT, EPN2, CAPN15, KIF4A, BCL3, CNP, EEF2K, COG5, LRRC1, OSBPL1A, LPIN1, MAP1A, CIRBP, ZNF148, TTC7B, ADAM17, ZC3H4, FAM234B, TMEM94, APEH, CLIP1, MTOR, ARHGEF26, CHD3, EHBP1L1, EFS, NKRF, MAP3K7, PLEKHF1, RGCC, UNC13B, PPFIA1, ATG4B, RCC1, ANLN, SPIN1, YBX3, CHD2, GEMIN5, KIF24, FRMD5, WIPF1, LYSMD3, GMPS, EIF4H, C11orf96, TCOF1, WDR77, ATXN3, ROBO1, HDGF, SGTA, RPS6KA4, EXOC8, MAP7D1, GTF2F1, CRELD2, VASP, BOD1L1, PDE5A, RIMS1, CCNL1, PSMD11, NIN, PCDH7, SLC12A6, FCHSD1, EIF4B, RBM39, RMP64, HNF1A, IRF2BP1, GRIPAP1, MAP7D3, GNL1, ARHGAP31, CLTC, IFT54, ALK, LAMB4, PTDSS1, KAT7, USP24, NEFM, LIMCH1, FNDC3B, PTPRF, TKT, SNRNP70, COPA, NIBAN2, ARFGAP2, SCAMP3, SLC38A1, CDS2, PSD3, FNTA, UBR4, SLC2A10, ARHGEF28, PRPF38B, MIIP, MSH6, RGS19, FCHO2, RNF31, GAB1, FAM167A, F2R, TCF3, ARHGAP12, PIP4K2B, EAF1, KHSRP, TNFRSF14, SPATA18, ZFP36, STXBP5, NFKB1, ICE2, ZSWIM8, PRRC2A, ISCU, GPR161, RPS3, USP14, RAN, NHSL2, TGM2, BMP2K, DCK, GPATCH2, HTT, FOXC2, DIS3L2, MYADM, ANKRD17, AMOTL1, CUL3, RRP1B, LRCH4, CAP1, MPHOSPH10, SLC2A6, IL36R, XPC, ZNRF1, ITGA5, CUX1, RCHY1, SMARCAD1, EGFR, BAG2, TBC1D10B, MET, FAM234A, CNNM3, FERMT2, ESF1, SHARPIN, CDC42EP4, YTHDC1, PCYT1A, MCM2, CHAF1B, PBXIP1, CYLD, ARMCX3, NOP56, SNX12, ZNF804B, GIGYF2, SEC22B, RBIS, VIPAS39, MPRIP, TBC1D22A, PKD2, FGD4, MEX3C, ASXL2, FAM91A1, DAB2, HYOU1, AKAP17A, DDB2, H6PD, CCNYL1, HELZ, IFT43, N4BP1, CCAR2, ITSN2, TBC1D24, RBM27, CEP63, CAMSAP2, MBOAT2, PDLIM2, PYGB, SACK1G, STIM2, RSRC2, KLC1, PSMA5, PRR12, L3MBTL3, DPYSL3, BMP15, MYCBP2, ADAM9, BCL10, STBD1, HNRNPC, LSM14A, PGM2, PRKD1, CTNNA1, CBY1, TP53I11, GNG12, RTN4, GRSF1, TRAFD1, CCNL2, WDR33, SDAD1, SLC20A2, TXNRD3, CDCA8, RPL22L1, NKAP, BNIP3L, CDK13, GPR68, RBM12B, CLDN11, CDK12, ACAP2, SLIRP, ARAP3, XPO4, AHCTF1, DUSP9, STIM1, TES, SNX33, ZC3H18, PPIP5K1, SRRM2, EID3, ZKSCAN1, TFPT, HECTD1, ZFYVE26, SLC44A1, RAB11FIP1, SLC39A7, EIF4ENIF1, USP4, BRD2, ZFR, UBASH3B, NDUFV3, POGZ, EPB41L1, DOK6, BRF1, S100A13, PTS, RAB3B, PRDM2, OSMR, CTDP1, OSTM1, LARP4B, NCOA5, ZHX3, PRKCE, TTC39B, YRDC, ACTN1, TCP1, TRMT1, SPRY4, NIBAN1, CD276, TPGS1, KAT6A, MBP, ESYT1, PSME2, INF2, CCNY, KIF13B, MYSM1, ARHGEF2, RRAGC, SGCE, CSPP1, RBM7, DYNC1LI1, PVR, IRF3, ARHGAP11A, RC3H2, VIRMA, ZNF609, NUP50, CSNK1D, MLF1, HUWE1, PURB, MTMR4, NCOA7, SH3GL1, ZFYVE19, SRPK2, UIMC1, LRRC47, URI1, MAST3, DUS3L, PANK2, TUT7, MYO1C, ZFP36L2, LGALS1, ATRIP, OSBPL3, RIOK2, RPL27A, PDCD4, YAP1, RPUSD2, WDFY3, TLN2, ENSA, SIK3, RPL21, CCS, UBE2J1, CXorf38, UCHL3, ATP6V0A2, MAP3K2, RBMX, RFTN2, HNRNPUL1, HSPA12B, ANK2, LTBP2, CSTF3, SYNC, ITGB1, NACAD, RBM14, NAF1, PHACTR2, NUCB1, CDK16, PFKFB2, DIAPH2, CDYL, AP3B1, PTPN23, DDX20, ERBB2, TOPORS, GAPDH, CARHSP1, MYO18A, NCOA2, API5, HTATSF1, KNL1, SLC10A7, GGA3, ASH1L, MKI67, PRICKLE1, JPT1, MTMR6, KPNA3, DDX5, IQSEC2, PHLDB1, SLC8A1, MIEF1, PBDC1, CDCA3, ARHGAP18, CHCHD6, KIAA1143, GALNT8, DOCK6, ELFN1, GPN1, TMEM230, SIRT6, CDC42EP3, PCBP1, MED13, USP34, SMIM19, EIF2B5, SNTA1, HAUS6, SRPK1, GPI, PIGB, CEP170, HMGA1, RPS2, EPHB1, ITPRID2, C2CD2L, ATXN10, BNIP2, DCAF5, HS1BP3, ACSS2, CAPG, BAIAP2, BZW2, CWC27, PLXNB1, DIDO1, STAT1, BCAR1, ERGIC3, RPL34, CD2AP, PDE8A, RUSC2, WDTC1, PPP6R2, SSH3, MICAL1, AATF, FXR1, PURA, MYL6, DDX52, SRGAP1, GIT2, MLXIPL, HMBS, SETX, PHKA2, ARHGAP5, ATP11C, CIRSR, IRS2, LDHA, PFKL, MCRIP2, MGMT, PML, PHF6, ERBIN, NEK9, RBM5, SSH2, CEP43, ARID1B, DOK1, GIGYF1, NF2, FRMD8, SMARCC2, LIG1, PI4KB, RPL12, MIA2, NACA, PUM2, STK11, PTPN14, RNF25, DAPK1, EIF2AK4, ARGLU1, SLC9D1, SAMHD1, SIK2, RASA1, NUP188, SH3PXD2A, AP1AR, PLCB1, CPSF7, DAB2IP, PLEC, TBXA2R, RALGAPB, CAV2, ZNF780B, KIF2A, PRKAR1A, NDRG1, PI4K2A, ADAMTS5, TRIM24, CD44, SCAF1, KHDRBS1, TAF12, IFIT3, MAP3K20, BIN1, NRP1, ANAPC4, GGNBP2, PHKB, SSR3, DOCK1, SRP54, PHF12, TWF1, STAU1, BSG, RAF1, TIAM1, DOCK5, ZFYVE16, PPP2R3A, ARHGAP29, RABAC1, PSPC1, CTTN, DCAF6, FAM177A1, CNNM4, FKBP15, MADD, PTPN12, PDZD8, PAK2, HDAC1, VDAC1, EPS8, BRD4, PIKFYVE, GOLGA5, MAP4K2, RNF169, CD248, TAGLN, SLC4A1AP, TRIM25, IWS1, REPS2, SPECC1L, PAGR1, FKBP3, FBLN2, NIFK, BLTP1, FYN, NASP, SLC4A7, MAPK1, LBR, THUMPD1, RPL18A, FLCN, RIOK1, ENPP1, IKBKG, CWC25, CHMP7, ABCF1, SLC39A6, PHF14, TMF1, NR3C1, PIMREG, SLK, PRRC2B, MAP4K4, DDX24, CYBRD1, STARD13, EPSTI1, KIFAP3, DENND1A, CALD1, INTS1, RPL29, DENND4C, PLEKHM1, STMN1, MEPCE, BCLAF1, VPS50, IGF2BP2, CLDN23, PEBP1, MCM3, SLC1A5, ADGRL2, PARVA, URGCP, ZRSR2, CHPF, CHD4, TOX4, OSBPL6, LAYN, FOSL2, RPL17, ZMYM4, ABLIM3, VAMP4, STT3B, MFAP1, BOK, ARFIP2, RAD23A, TEP1, ASAP3, NUF2, ATL3, USP35, MTA2, RETREG2, PPIG, RNASEH1, PLEKHA5, XPO1, GALNT5, PICALM, MPHOSPH8, DNAJC1, VPS26B, NKTR, ATP8B2, COPRS, STK3, FLII, TOMM70, CREB1, SZRD1, PSMC6, PSIP1, ABLIM1, SQSTM1, RECQL5, UBR1, EXOC2, CLMP, SPAST, LCOR, EIF2A, NPM1, KIF23, RANGAP1, RABEP2, DDX51, CHCHD3, RAD23B, HSPB6, ELAC2, MAP4K5, PSMD2, IFIH1, UBE2E3, PPP1R3D, ZC3H14, ELOA, PRKAB1, PTPN2, SPATA2L, LMCD1, FAM110B, PFKFB3, ICAM1, SYNE2, IQGAP3, STX1B, CENPB, NR2C2, TXLNG, SCARF2, PHACTR4, TGFBR2, TSC22D2, SYNPO2, SCYL1, UGDH, SEC61A1, HDLBP, CHP1, CAVIN2, EPB41L3, RAPGEF6, CABLES1, MYH10, MAP1B, KATNIP, FLNC, AAK1, FNBP1, SLC4A4, SNIP1, REEP4, PYGL, NAP1L1, SPCS1, SH2B3, FBXO4, DRAP1, ITGA4, AKAP13, DMXL2, PPFIBP1, SLC12A4, HIC1, RBM17, ADCY6, CERT1, AREL1, ALDOA, CAMKK1, GOLGA3, EML4, ZNF280C, DMWD, PRRC2C, MIA3, SLC38A10, GOPC, CTIF, ESS2, SLTM, PEA15, MAP3K4, STRN, MTCL1, ENTR1, SH3PXD2B, TMC8, CCNK, SRGAP2, NAV3, STIP1, WDR75, TMEM201, FXR2, YWHAZ, USO1, CASC3, DDX10, SUPT6H, NCOR1, HNRNPA2B1, CC2D1A, MYH9, TBC1D1, HYPK, MYPN, HSP90AB1, GLYR1, ADD3, STX1A, SLC49A4, SH3BP1, HSD17B4, ZKSCAN4, SLC41A3, CDR2, SRSF1, CDR2L, DIP2C, ASH2L, SNX3, PRRX1, OXR1, DMXL1, RANBP2, WNK4, JCAD, GLCCI1, KANK2, USP28, NEK3, UGP2, IARS1, MGA, KLF10, IGF2R, SNAP23, PTPDC1, PABIR1, VANGL1, UFD1, SCAPER, CTNNB1, SMG6, ADAR, NT5C2, G3BP1, BCL2L12, RBBP8, RPP30, RB1CC1, PDXDC1, SH3KBP1, TAOK2, NFIA, TTC3, ARHGAP32, DKC1, ADCY9, SORBS3, CAST, BCAR3, OSBPL5, KDM5B, SUZ12, NUP35, MCRIP1, GTPBP1, FTH1, SGCD, MON1B, CDC25B, MARCKS, PKP4, NAA30, GRWD1, CLASP1, PLCL2, EPB41L2, RPS14, SCYL2, SUFU, AFAP1, TOM1L2, TRIOBP, SCAF11, TMOD3, TMEM179B, OPTN, NAB2, IFI16, MYEF2, KLC2, PLCB4, MARF1, MYO1E, RBM23, MVB12A, SH2D5, FAM76B, PLEKHA3, EIF3A, OAS2, RASAL2, SCRIB, ASAP2, FRMD6, PCDHGC3, FUBP1, CDC23, KCNJ8, ATL2, LMO7, CEP41, TOR1AIP1, SP100, PI4KA, ARHGEF12, PKM, ZDHHC8, VAPB, PJA2, WDR37, GAB2, FYCO1, PWP1, LPAR1, SAMD4A, JMY, BUD13, SENP7, LRRC8A, FIP1L1, EDC3, STK11IP, GJA1, PTPRA, GATAD2A, HERC2, STX7, CDC42EP2, MLPH, XRN2, SLC20A1, WASF2, MON1A, HECW2, DST, KDM3B, MIB2, PSTK, SLC2A13, LIMD2, GPATCH8, PPP6R1, WRNIP1, CCDC88A, PAK4, CAVIN1, DLG1, TLE3, ARHGAP1, HPS5, RXRA, PI4K2B, TRMT10A, PLXNB2, ZMYM2, KIAA1549L, NAMPT, TRMT1L, HMOX1, UBAP2L, SLC66A2, STX18, MAP2, OGFR, BCKDK, RABGAP1L, MYO9B, DOP1B, MYBBP1A, FHL2, MAD1L1, SPATS2L, PLEKHM2, MEF2A, PLEKHG2, TFDP1, EIF4G2, SPEG, ARHGAP24, TOM1, EIF3G, NOAZFP, CBX3, GPRASP2, IQSEC1, SEL1L, UBE2T, EIF3K, SENP2, PPP4R2, MRC2, CLASRP, TRIM33, TAF7, LASP1, COBLL1, CHAF1A, HNRNPM, TRIM47, MCRS1, ZC3HAV1, TBC1D5, KCTD5, SUPT7L, IFNAR1, SKIC2, TJP1, SORBS2, EI24, SGTB, SASH1, BET1, C12orf43, SLC7A11, CHEK2, PHAX, DOCK7, RBM25, SHROOM1, S100A6, USP42, AKR7A2, ATG4C, CCDC80, SYDE1, PRKD3, THRAP3, DSP, FBXL20, DNMT1, ENTPD4, PIK3C2A, EIF4G3, PLXNB3, VDAC2, PLPP1, OXSR1, STK39, KDM2B, TNFAIP3, PCBP2, TNRC18, SH3BP2, POLE4, BICC1, RPS8, DDR2, WASF1, MBD1, CCP110, PARD3B, LENG1, MATR3, PIAS1, TJP2, BCL2L13, PAM, NECAP2, GEM, DOCK11, GBF1, RPS3A, ETV6, SGCB, HDAC7, TMX1, CRK, RPRD1B, MAP1S, EHBP1, CACNA1C, PPP2R5D, CCDC14, WDR20, SAFB, ZEB1, STRN3, MYO5A, WDR17, KANK1, GPSM2, GOLM1, CCDC92, SUN2, DCBLD2, DNAH17, KIDINS220, FAM117A, SIPA1L1, PPP2R5A, SMARCC1, EPS15L1, PSAT1, RBM8A, CLEC16A, MVP, RACGAP1, C2CD2, GOLM2, PLS3, NFIX, NMT2, TRAPPC9, TGOLN2, TNS2, AIDA, FZD6, NPAT, TLN1, MAPRE1, NOTCH2, CTTNBP2NL, GTF3C2, MSN, LRRFIP1, NUP98, ARFGEF2, HDGFL2, HSPA4, WRAP53, KRIT1, NMT1, PGRMC1, CLIP2, ABCC3, SPEN, TRIM56, PTPN13, MPZL1, SYNE1, RSL1D1, GFPT2, BAG3, SEC31A, APC, SYNRG, FAM171A1, TRIP10, CDK9, LYST, FNBP4, MPP4, SRXN1, FASN, LBH, NBN, ZCRB1, ROCK1, TACC3, OSTF1, ANKIB1, RPS27, SBF1, TAF3, VIL1, SCAP, KMT2B, RIPK1, ILF3, SIRT2, TP53BP1, PRKAR2B, NUP88, TMEM200A, MAP3K3, HMGCS1, CLN3, ENO1
